Paper: PMC7036994
Gene lists read by software from the paper's tables and supplementary files (Rummagene). Names were converted to human gene symbols, whatever the organism studied; row order is not kept.

Column: ijerph-17-00993.nxml--ID_Code
Caption: According to **Table 1**  Characterization of the sample and duration of interviewsG1D2G3G4D5G6G7D8D9D10G11G12G13
Genes (10): BAG6, C6orf47, CENPX, CLIC1, DIO2, MAB21L3, MSH5, PRB3, UBA7, WHR1
